Paper: PMC10760206
Gene lists read by software from the paper's tables and supplementary files (Rummagene). Names were converted to human gene symbols, whatever the organism studied; row order is not kept.

Column: media-2.xlsx-Table4-Gene
Caption: including cancer cell lines, patient-derived xenograft (PDX) models, and primary tumors (Figure 1G and **Supplementary Table 1**)  Supplementary Table 1: Cell line analysis using OM2BFB and FISH in both Metaphase and Interphase experiments.Supplementary Table 2: Sample analysis of TCGA, CCLE, and BE using Amplicon Classifier.Supplementary Table 3: Recurrently amplified genomic regions via BFB mechanism at least 7 times with corresponding P-values from BFB distributions calculated with permutation-like test.Supplementary Table 4: Oncogene amplification frequencies via BFB or ecDNA.Supplementary Table 5: NeoLoopFinder assemblies obtained from Amplicon Architect
Genes (1032): ALS2CL, COLEC10, ZNF384, TMEM267, TP63, RAB8A, PTK2B, UBE2C, PATZ1, CPT1A, NFIB, TBC1D15, CAND1, MUC20, ANXA13, ATXN1, HOXA13, CDHR3, ABI2, AATF, GLI1, FBXO21, OR10R2, FZD2, B3GNT2, RNF144B, ADIPOR1, CLCN3, ANKRD46, EMSY, BPIFA1, BAZ1A, WNT1, BBOX1, AMPD1, SKIL, ROBO2, CBLL1, DNM2, BYSL, INTS3, ACHE, APPL2, CEP170, FANCG, NEDD9, SNX29, MRAS, CALR, RAP1A, CLGN, ACKR5, TRIM33, KCNMB2, PPARG, ACSF2, HOXA11, RARA, COQ8B, AZIN1, ABHD4, INSYN1, CCDC7, ANAPC15, DUSP22, ARFGEF1, ERBB2, TIGAR, PRKCI, FSTL5, AARD, MLLT6, STAT5B, DCD, CCND1, SETDB1, PIK3CA, FH, CD274, BMP6, C16orf82, ANGPT4, BMAL2, AEBP2, PRMT5, LHFPL6, LPP, ARL5C, FUT8, ODAD2, ANKRD29, BMP8A, C6orf141, BORCS8, VHL, STIL, AP3M2, CADM2, ANKRD28, ARHGAP33, CITED4, CHTOP, GABRR1, TBC1D3C, ALDH1A1, AHSP, CPPED1, CDH9, DPYD, TUSC1, HDAC1, AAMDC, CGN, PRKAR1A, TTL, DCLK2, BEST3, HEY1, CLRN1, DDX1, CDON, ZNF703, AKT3, ACOX1, DNAJB8, KHDRBS3, C8orf74, ATP1B1, GATA3, PATJ, AHR, P3H2, FGFBP1, AFMID, BACH1, BCL2, CD24, LRFN5, B3GALT2, ACACB, KDM4C, SALL4, SLC38A2, CCDC6, AHCY, FBLN2, TMEM45B, ETS1, CHRNA4, AGAP2, BOLL, STRA6, RPL23, MYC, PTP4A2, STYK1, ETV6, DCAF10, FOS, ABCB7, ASCL1, COL18A1, KSR2, MUC4, DEFB134, ITGA3, BNC2, ETV3, NFIA, NAIF1, CAPZA3, STUM, MFHAS1, FOXP2, MARVELD1, TYMS, JUNB, CCDC28B, BEAN1, EID3, HOXA1, APIP, LPCAT1, LRIG3, KIT, CAND2, ZNF521, JAK3, LIN28B, FOXL2, CYP24A1, CSF1, S100A4, CWC22, CHRDL2, RMI2, ACER3, FAM53A, ANGPTL5, SIX1, ABCB1, TAC1, SS18, INTS1, SNTN, PLK1, NUAK2, ALKBH4, KDM5B, LCK, JAZF1, NSD2, BTBD9, AVPR1A, SKAP1, BIVM, EVI5, ARRB1, SLC35G5, FRMD6, CNTN1, AGPAT5, LAPTM4B, ACSL3, SOX4, CA10, EIF3I, KLF2, FGF10, PAX5, BIRC5, AASS, ADAMTSL4, DPT, SS18L1, ALG11, HSBP1, ADAP1, LSM1, CROT, PDGFC, TPM4, POU5F1B, PTPRC, HNRNPA3, ALPK2, ARID3B, H4C9, DDC, TBC1D31, LRATD2, GFOD1, GAP43, KRAS, FGF6, TBL1XR1, ZNF217, ZDHHC11, COL1A1, KDR, ATP6AP1, GMPS, MSI2, AIRIM, A4GNT, KLF14, ABTB2, IGLL5, NADK2, FUS, HMGA1, CHML, FAM13A, ATP5MC1, XCL1, ANO3, KIF14, ADK, DCTN6, CREB1, CTSZ, LYL1, AKAP3, CCNY, ARHGAP42, ROCK1, INTS2, HNRNPA2B1, METRNL, S100A8, CD44, MBNL2, ECD, ADAM9, ZNF100, AFG3L2, LMO2, ABHD3, AKTIP, COBL, SOX9, KLHDC7A, TAL1, ABCA13, ADM, ACE, CCND3, MUC1, ACAD10, ADTRP, CDKN1A, KIAA1549, BTG1, ADGRA2, SYT1, ZNF479, PBX1, KCNJ5, MDM4, CYGB, SERTAD3, S100A2, RAB22A, MFNG, OTX2, FOXB2, ABCC5, ADA, CDK4, ANKRD7, DKK4, CCDC192, SGK1, AREG, DCUN1D1, ABCD4, BANF2, RUNX1T1, DUXA, SZT2, ANAPC7, AVIL, GNS, AKT2, BCL7A, PRKD1, BMP8B, AGRN, SYNE3, SLC12A5, FHIT, CASC3, BCL2A1, EXT2, TFRC, CUX1, DSG3, MALT1, IDH2, CHD2, ACTRT3, NRIP1, AKAP6, EIF4A2, CALM3, LDLRAD4, KLF12, C2orf80, NSD1, GPAT4, CCDC116, AGL, ALOX5AP, IGFBP1, FYN, AHI1, NKX2-1, ZMYM2, BIRC2, NLK, OXSR1, BRDT, NGF, APOBEC2, HNRNPA1, SNAI1, ADAM32, DUSP29, FLI1, EIF3E, BCL2L1, TRRAP, C1QTNF1, ADORA3, PDGFA, URI1, FOXG1, SPAG9, SEC62, FOXA1, CSF3, CDX2, VIPR2, C3orf22, COL14A1, DNAI7, SFPQ, TUBD1, EEF1A2, ACOT8, BRWD1, CAP1, ARHGEF33, E2F1, TRIM8, RMP64, ALDH8A1, PTPN11, ANKRD54, ACSS2, ACTR10, ATP13A3, NAXD, PHTF1, KDM2A, PRDM10, PTCH2, CD1A, ABHD16B, AP1M2, CBX8, ANXA7, IRF2BP2, BANF1, KRT83, GAB2, BRIP1, TKTL1, MFSD6, C3orf85, DUSP26, CCNB1IP1, CCND2, FGFR1, PLAGL2, ELK3, CNOT7, RAD21, CCT6A, DACH1, ROS1, SOX2, ODF1, TRIP6, EIF5A2, APPBP2, PMS2, SMARCE1, PTRH2, MTCP1, RNF43, ASIC2, TRIB1, ADGRG7, ACTB, MAP2K4, ACLY, DDHD2, ACVR1, AGPAT3, CCSER1, ANKH, ASF1A, PPDPFL, BORA, ATP5ME, ASXL1, RFC3, BBS10, MTOR, NR2F2, SRC, AQP1, DPCD, XPO1, EYS, ADCYAP1, LIFR, MTDH, TRPC7, COPRS, SOX14, PDZK1IP1, SMARCA4, AKAP9, DAP, ASCC2, TPD52, ARHGAP28, PAX8, CCDC160, ACP7, MAPRE1, ARMC10, FOXO1, NSD3, ATP5F1C, JUP, DIS3, BRD9, RBM39, ADAMTS4, SUFU, ADSS1, ADGRL3, DGCR6L, PDE4D, EXT1, PLXND1, ANKRD27, SRSF3, MECOM, ID1, CARD11, CCR8, TBX2, CD83, S100A7, ACTN3, DDIT3, TNR, PPP1R14A, PAK1, SPAM1, E2F3, AIMP2, RBM14, AKR1A1, GATA6, CIROZ, AGPAT4, LINGO2, BCAP29, PAX3, IGF2BP1, AKAP13, DMAC2, RB1, ETS2, TSPAN1, CCN2, LRRC3B, HEATR1, BLK, ANKIB1, IMPDH1, ABCA10, CDK14, PAX7, NARS2, ABCC9, PLPPR5, ANAPC4, ELF1, FIP1L1, PTK7, CLEC2A, ACOT9, WNT10B, ARHGEF2, SRSF6, B9D1, HOXA9, BCL3, MLIP, ASB2, HIP1, TFG, NCOA3, KAT6A, COX6C, GOPC, SERTAD2, IL7R, EGFR, IGSF22, MAGEH1, ACTR2, FNDC3B, MDM2, PICALM, WIF1, CDK6, ABRAXAS2, MACROD1, CANT1, MID1, CD5L, RINT1, ADAM33, MORF4L2, AKT1, FGFR2, VMP1, NUMA1, RAF1, GFI1, BCAT1, MUTYH, QRSL1, IFTAP, ABHD2, COPS3, BIRC3, ABAT, AASDHPPT, ATP6V1C2, ARHGAP23, TCEA1, DBX2, FCGR2B, ACVRL1, DYM, GMNN, BAALC, ANKUB1, MLF1, AIP, TRAF6, CCDC25, PRR27, CDC5L, CCDC170, ABRA, MLLT11, MPL, GULP1, ALDH2, PAG1, BRCA2, ANXA2R, FGF4, CLTC, PLD1, CXCL6, RPL10, FGGY, NGLY1, CCDC178, ADGRF5, ACY3, IKZF3, MMP12, DMAC1, ARG2, CAPRIN2, TERT, CCAR1, SLC34A2, PALB2, TMA16, NTRK1, ST7, PML, SDC4, IKZF1, C11orf24, EAF2, BOD1, TBC1D3, ERG, ANKS1A, FANCD2, SMIM20, MROH8, ANGPTL7, YBX3, MYCL, VTI1A, ERBB3, DCAF5, ASZ1, PTP4A1, KLHDC1, CLEC14A, POM121L12, MLANA, KLF5, PRDM11, SERTAD1, CUL7, ADAM2, SOCS1, NDRG1, C1QL2, LIPC, LYRM9, MLLT3, CDK12, YEATS4, IGF2, AKNAD1, CDC6, PCDH19, BCL11A, TFEB, ATP6V1H, CHCHD3, AASDH, PCMTD1, CD79B, BCHE, YAP1, TACSTD2, ERMP1, BRF2, C19orf12, ARID2, UNC5D, RAB11A, ETV5, LASP1, LAPTM5, MAP2K1, ADCK2, TWIST1, TRIB2, KCNS1, XPC, MAML2, CPM, BLM, CTSC, CRTC3, ADSS2, DNPH1, MYB, SLC25A17, PRRC2C, CASQ2, ARHGAP32, ANKRD13D, LHX1, NANOG, THRA, CLXN, CCR4, ABCC10, PRDM1, CD2AP, AKIRIN1, ADAMTS17, ACOT7, ARL15, CEP128, PLCL1, AMIGO2, ATF7IP2, ATG5, CCNL1, AMZ1, GNA12, ECT2, PPM1D, DEK, AAGAB, MYCN, BTAF1, PIM1, ARID1B, ATL3, ABHD15, CTNND2, MYH9, TSPAN8, ARID1A, ARL8A, CSF3R, TPR, SPMIP4, INTS4, ABHD5, ARHGEF5, CCK, ADAM18, MIB1, CIPC, CNTN2, NTRK3, A3GALT2, STAT3, ATP11B, CAV1, GDAP2, RGCC, CHD5, YES1, ABCC4, C1orf116, EQTN, PRKCA, C12orf56, BPIFC, CDK2, AQP4, ACTBL2, AP2B1, GLI2, ARNT, CHIC2, TPM3, TRIO, ATP2B4, ABHD1, BDH1, AGBL1, MLH1, ACTR1B, FGFR3, HOOK3, WWTR1, OXR1, NOVA1, ABCB9, SYNDIG1, IL6ST, BMP7, ETV4, PIGU, ACIN1, CLPSL1, FOCAD, BMP5, OBI1, IFNG, AGBL3, GLO1, ATPAF2, ZFP36L1, TBC1D7, PPP2R3B, SULT1E1, ABCA4, ANO1, MGAT4C, AP4M1, EHD4, NFE2L2, ACBD4, CBR1, VAMP7, GJA3, ATXN7L3B, REL, VAV3, ARHGAP8, SREBF1, CDK1, ATP9A, CEP83, TREH, IRS2, BARHL2, APOC1, TNS4, TOP1, UBR5, MYD88, SLC2A3, DOK5, RSF1, FGFR4, MYH7B, ACAA1, APLNR, CYYR1, ABCD2, RAC1, MCL1, ARRDC4, AKAP8, ABCE1, CTNNB1, AIFM3, BRD4, KPNA7, ARCN1, GRHL2, ANO4, CTBP2, MEIS1, TPPP, NRAS, CTTN, SMURF1, MRTFA, BRAF, CAD, METTL25, CDIP1, DISP3, ATE1, CDC73, DLX5, ENDOD1, PA2G4, WT1, B4GALT5, SUZ12, AHCYL1, ADRB3, RPL22, KAT6B, SDHC, CACNB1, DUSP12, ATM, FEZF1, ADORA2B, JUN, ANP32D, ARHGEF17, NR4A2, YBX1, COPS5, SRGAP3, AKAP11, BMI1, GATA2, RHOC, FOSL1, MNAT1, CDKAL1, DKK3, GRM3, LCP1, ARF3, PTHLH, ACADL, AKR1C4, USP22, ARHGAP22, ABHD8, ATP1A1, LDHB, ACO1, ADRM1, PCDH7, ELK1, LEMD3, PLCG1, BHLHE41, FES, CSNK2A1, ABCB8, BCAS1, LEKR1, CHD6, THRAP3, SLC35D4, HMGA2, RPL5, ALDH1B1, IRF4, WNT2, MIEN1, IGF1R, NME1, AANAT, LGR5, TNFRSF17, INPPL1, CCN4, AARS2, PRCC, IDH1, PDGFRA, TTLL10, AFDN, AMN1, ANKRD30A, BCL6, SAMTOR, BAIAP2L1, JAK2, DPPA2, CD69, BRSK1, TOP6BL, ASPHD2, CACNA1A, SMIM29, CRKL, CLDN11, ZNF101, PSIP1, CCR7, VPS50, LGSN, TRPC6, CREB3L4, CCT2, FGF3, MPST, GNAS, CIITA, CBLC, CHCHD4, SKP2, BCL9, CNOT2, AK5, CCNE1, ADAT2, MAP3K8, RBM15, MET, CLMB, HEG1, ARAF, AGMAT, CCL24, SOWAHB, DDX10, ADO, ACTN4, DDX6, SH2B3, NF2, CEBPA, EIF1, AURKA
